Gene lists read by software from the paper's tables and supplementary files (Rummagene). Names were converted to human gene symbols, whatever the organism studied; row order is not kept.

Genes (26): ALOX12, BIRC2, CCR1, CEBPB, CXCR1, CXCR4, FOS, GNB1, HLA-DRA, HLA-DRB1, HSH2D, IL10RB, ITGB2, LY96, MAPK14, MMP9, MX1, MYD88, NOX1, PRKCB, STAT1, TGFB1, TLR1, TLR2, TNFSF14, TYROBP
Column: bb-2025-13313.nxml-Table_2-Gene

Paper: PMC12873750
